Source: Rummagene, which extracts columns of genes from supplementary tables. Genes are given as human symbols even where the study used another organism, and not in the table's order.

Genes (9): DLD NDUFS2 CD36 CPT1A LPL PCK1 FASN PGM2 IDH2
Column: v1.xml-Table_2-Marker

Paper: PMC13740647
